Gene lists read by software from the paper's tables and supplementary files (Rummagene). Names were converted to human gene symbols, whatever the organism studied; row order is not kept.

Genes (8): NR2F1, EMX2, WNT1, HOXB2, EN2, LHX2, LHX9, FOXG1
Column: 41467_2026_78474_MOESM1_ESM.pdf-40-Unnamed_8

Genes (6): MRGPRD, MRPL17, MRPS26, MSLN, MRM1, MTHFSD
Column: 41467_2026_78474_MOESM1_ESM.pdf-42-Unnamed_0

Genes (5): NDFIP1, NBPF10, NAGPA, MMP24OS, MOK
Column: 41467_2026_78474_MOESM1_ESM.pdf-42-Unnamed_1

Genes (6): NDST4, MYOM1, NCKAP5, MZB1, MYH14, NDST1
Column: 41467_2026_78474_MOESM1_ESM.pdf-42-Unnamed_3

Genes (7): ATG16L1, ATP8B1, ATP13A4, ARMC3, AUH, ARRDC4, ATP4B
Column: 41467_2026_78474_MOESM1_ESM.pdf-49-B3GALT1

Genes (587): BORA, DCAF4, SGIP1, FASTKD3, WIPI1, MMUT, TMEM144, SMIM23, NUP50, TMEM38B, IRX2, MALT1, DGKE, GUCY1A2, COBL, KIF14, DOCK3, CDK6, FLNC, LYPD6B, GSG1L, KIF2B, TLE4, DZANK1, FBXL14, DGKB, YTHDF3, APP, RNF19A, GADL1, ATP4B, CEMIP, PIGZ, ANKRD49, TC2N, AFF3, AIPL1, LRRC20, GAS1, PRDM14, ZC3H11D, PPP2R2A, PRKG1, TBX20, KBTBD3, LBH, DYNLRB2, ARRDC4, CREB5, ZNF43, SEZ6L, SPZ1, HAO1, KLHL1, ZWINT, CLN8, ID2, TSSK6, ACR, NUP214, NOVA1, NSMAF, RP1, TOPAZ1, TIMD4, SUMF2, ADGRB3, CA8, PSMG1, SOX5, RABL2A, SNX6, GMEB1, EPHA6, CDH20, RBM43, CDC50B, CLIC5, POLR3F, FLRT2, BAIAP2L1, LRIG1, DET1, SPO11, NCKAP5, STAU2, SRGAP2, SEL1L, ACCS, CRYGS, SNW1, DCLK3, NFE2L3, HMSD, HMGB4, SLC35F6, CAMK2D, SMIM31, DCTN3, LIPE, STMN2, HCRTR2, GRIA4, SYNJ2BP-COX16, CACNA2D3, CCAR2, CEP112, ITGB1BP1, BTG1, TIMM23, SLC2A13, CACNA1E, SLC6A5, ETV6, PTGDR2, FZD4, TKTL2, KRT12, OSBPL6, FIGN, NELL1, SH3GL1, PXDC1, MRAP2, MAPK10, NBEAL1, COX5B, KCNH1, B3GALT2, TTLL7, TMEM51, CHAF1A, RDH14, EFNB2, FOXK1, STN1, CHORDC1, SUGT1, SLC15A1, SEC14L1, FH, ANXA1, PTPN13, TECRL, SARAF, SLC30A6, NRG1, RPS23, CD209, NOP16, DECR1, DDX10, PLXNA4, LYPD1, SLITRK1, SCRN3, USP15, SOX1, ATP8B4, KCNAB1, ZNF326, TMEM244, IGFBP7, ACTA1, TRIP11, SMOX, TRPS1, PANX3, ADGRL3, FAM13A, NBAS, DENND11, GPRC5D, FOXG1, ZNF79, EPB41L4A, VSIG10L2, PBX3, HEG1, DHRS7B, KLHL29, IDO2, PSEN2, RMND1, TRIL, EN1, FNDC3B, KIF26A, GPD1L, NCOA2, TTC29, RGMA, DOCK9, SLC14A2, CNTNAP5, ANGEL2, DUSP5, NOBOX, LPA, ATG16L1, FBXO5, GORAB, B3GALT1, GGCT, CPSF3, C11orf87, MBOAT4, SIX2, PDCD6IP, SLC25A52, CSMD3, MND1, SLC10A4, PNN, LUZP2, PDE3A, C8A, BFSP2, EZH2, AAAS, TBC1D22A, NSG2, CDK20, ATP13A4, TENM4, HGFAC, MEIS1, ICA1, BTBD3, GPC6, ARGLU1, USP24, POU3F3, UACA, COX7B2, E2F7, GAS6, ARHGAP26, B3GAT1, MMP9, PTPN20, AMBN, IFNA5, ADRA1A, PPIF, NFXL1, OXR1, TAFA2, PTBP2, MRE11, RTKN2, PPP1R3G, SMARCAD1, STAT4, HS6ST1, EEFSEC, APBA2, MATR3, FAM107A, TRIM32, VIT, HNRNPA1L2, MS4A2, ZKSCAN2, IDO1, HOXA4, HACD4, CASP5, ADPGK, TMTC4, UMOD, WDFY3, VXN, CHAC2, CYYR1, FSBP, MAPK4, KRTAP5-5, HLA-E, TMEM17, MTRR, CYTH4, OAS2, SOHLH2, OSBP2, RASGRP2, DDIAS, MYL12B, ARHGAP5, DPH5, DAPL1, CENPQ, EYS, NR4A2, MYO9A, PLET1, HAPLN1, LMCD1, FABP3, DDX25, INSM1, NR2E3, ARID3C, QKI, TIAM2, TBC1D4, RSU1, MTMR12, BHLHE22, TRANK1, CDH10, AHI1, SEC23A, SLC46A3, ZNF804A, FAM20B, EPHA7, QRICH2, ANXA6, FHIT, TEX51, PDSS2, LHX5, ARFGEF1, FLI1, TMPRSS5, TNKS, SLC34A2, CLEC16A, NUB1, SYT15, MZT1, GPC5, UNC5D, DCPH1, PAX3, WWP1, ATP23, STOML3, DOCK2, C6orf58, PRKACB, PRCP, MARCKS, LRFN5, PCDH9, CD5, STUM, CELF2, NUAK1, SLC7A11, SACK1A, NBN, PLXNC1, BRDT, EIF1, SMIM36, UBE2E2, ENOX1, SLFN12, C12orf75, SLC24A1, SLC18A1, AP1S3, CAAP1, FAT1, DCP1A, FKBP1C, NEFL, RGS6, ALX1, PYGM, ENAM, MAP4K3, PTPN11, IMPG1, CD180, CTNND2, PINX1, DPYS, RNF149, CNGA3, USP34, CRBN, TTN, HDGFL1, PP2D1, C17orf67, NTRK3, LRRC30, PTTG1, MYL4, KLF4, TMTC1, TMEM200C, GLRX5, CETN3, NEK1, CTPS1, OPCML, ARMC3, STPG2, ISX, GOLGA7, VWDE, AGO3, IFNW1, SORCS1, IL12B, BDNF, TBPL2, NDUFA13, TSC22D1, MN1, REPS1, DEXI, ARHGAP28, TTC27, CHSY3, PTPRG, RAPGEF2, CA2, FOXJ2, CNTN5, TAFA5, TRAPPC6B, ZNF654, FAM114A2, SPCS3, TOX3, CYP7A1, FAM180A, ABCA1, CASP1, BRINP3, LRRC4C, EMX2, TFPI, GSDMC, RPP25L, HPS3, ACOX2, GALNT5, SCGN, CCNL1, MGP, ZW10, PUS3, PPARGC1A, ARHGAP31, MEI1, TMEM263, AMN, LYZL1, AUH, TSN, NOD1, ATG7, NPY2R, CDH7, PNPLA8, POU3F1, KCNJ1, UVSSA, EBF2, CTXN3, SLX4IP, SPRY1, CDH13, SULF2, RTP2, ZPBP, PAWR, ROCK2, MDGA1, ABCC4, DYNC1LI2, DAB2IP, MDGA2, PTPRT, MFSD1, NSUN7, PI15, AQP1, NXPE2, HIGD2A, NPY, MINAR1, GRIA1, N4BP2, CDKAL1, CCDC182, XBP1, CLEC19A, POPDC2, MMADHC, FGF14, BYSL, MFAP3, PARD3B, KERA, MKKS, CHMP2B, L1TD1, ULBP3, PMP22, CTSL, SLC25A26, TIPIN, SLITRK6, FSIP2, SKIC8, ENPP7, GTF2B, GADD45G, ATP8B1, ADAMTS5, PRELID2, SLC10A2, BRINP1, ZNF518B, SSTR1, KCNB2, FBXL7, GLRX3, CTSO, EMILIN2, GJD2, KCTD3, CADM3, STK31, RPLP1, GAPT, TRMT9B, TNIP3, TM6SF2, NALF1, CDH8, SYNM, STXBP6, BASP1, SLC25A4, PROKR2, MANEA, SERPINB8, HMHB1, OLFML3, OR11G2, PKN2, AUTS2, GJB4, DLGAP1, TMTC2, SEMA6A, RAB12, MED20, TSHZ3, WBP4, FAM171A1, HES1, CELF4, SPMIP7, ARK2C, THG1L, ROBO2, CLIC6, HDAC4, EPHA4, CDH12, SYNJ2BP, STXBP5, ZFAND2A, CLDN25, RAB42, BCL11B, SALL1, TMEM250, ATOSA, PREX2, NSG1, SPAG16, RUNX1T1, CHST15, EML4, AASDHPPT, CHRM2, PTPRM
Column: 41467_2026_78474_MOESM3_ESM.xlsx-Supplementary_Data_1-Unnamed_8

Genes (1050): DISP3, SHTN1, KIF17, MICA, HSPA6, TMEM89, LCNL1, SPMIP6, ZNF676, USP20, TIMM10, SLC5A9, HOXA3, BEND5, CCKBR, ORMDL2, OR2M3, CDC50A, PRDM8, APLF, OR2AG1, NPTN, S100A6, HLA-DMA, KHDC3L, SLC9A7, TSHR, LINS1, GPR12, RTN3, FAM78B, IFITM2, DUSP2, CDKN1A, LBHD1, MUTYH, KCNK6, ACTG2, CKM, PRKAG1, SV2C, TMEM74B, KLF15, DCUN1D2, DRC4, AKNA, SH2D4B, FAM234A, CHGA, DLL3, PHYHIP, PER3, PENK, WIPI1, B4GALNT3, MYBPC3, FSTL5, TBR1, SLC6A15, ARL4D, ITGB8, PDP2, TOR1A, ATG101, ACRBP, NEK5, EPHA5, BPIFC, UBOX5, INSYN2A, TMEM52, MED18, CACNA1I, CDH7, PLPPR1, ROR2, SHB, DPP4, TM2D3, CD19, CHST9, COPRS, CNN2, PLPPR4, C1orf174, NRCAM, CCDC33, NFIC, IDUA, PILRB, PROCA1, DISP2, FBN2, TCEAL7, RGS14, CROCC, PRXL2C, CFAP100, DOK6, SMIM18, ADAM10, ANKRD18A, BCAS4, UBQLN2, PRSS37, SYN3, SLCO5A1, KIAA0319L, GAD1, TRPM4, CDKL5, ZNF385D, SP1, DPY19L2, RABL3, RUMY3, RNF135, LRTM2, PCDH19, TSHZ2, ZNF283, FBXO4, FUT6, LHFPL5, LCN15, PHYHIPL, LRP1B, MTPN, TMEM218, SLC9A2, CCDC62, SYCE3, PALD1, ZNF600, DIRAS1, TMEM255A, LOC102724560, RTN4IP1, KCNH6, BCL2L10, CBR1, GPRIN1, TMSB4X, RNF5, MYO1F, MTSS2, SOX7, ANOS1, RAD52, SLC25A27, SCD5, HSD17B12, FLRT2, MYH14, NBPF10, HEMK2, MCM8, BEST2, TINCR, CRIP2, POU3F1, ZNF665, PTGR1, TMEM178B, GPC6, TRIM71, CRYAB, DDIT3, SEZ6L2, KCNA4, KITLG, ENOX1, IFT25, LAMA1, PRELID3A, CRYM, ABCD1, FADS2, CELF3, SIK1, HIPK4, IFNAR1, FAABTP, SLC6A13, DEFB125, GALNT13, SEPTIN6, CPPED1, ERCC6L2, UCP2, JMY, NEUROD6, GRID1, SYTL2, LUZP2, FGF9, LRRC37A, LGALS1, OR52B6, MGLL, PTPN3, GABRB3, GDF11, CECR2, TRIM67, CEP78, PIGH, TRAPPC6A, DCTPP1, CPE, CCDC180, RTN4RL1, DUOXA1, G0S2, EMC7, FKBP8, CCDC110, FUT2, NPHS1, SELENOM, SLC13A4, STAT4, SRPX, PFAS, CASP6, DIPK1C, AR, ZNF844, LRRC4, DLG2, RGS20, PRKCA, ULBP1, INPP5D, GRIA2, PHLDB3, CMTM5, MYT1L, GSTM3, LST1, SMC1B, GRIN2B, ZNF233, ZNF420, EFHC2, LY6G6C, NELL2, SIRPB2, C12orf60, OXER1, APEX1, BCAT1, CEP72, JAK3, ZNF410, TNMD, HTATIP2, SLC6A8, EDA, RIN1, C7, RNF215, GAREM1, CAMK1G, DUSP9, GDAP1, PUM3, ZFP91, ACCS, SHD, PCDHGA7, ADAMTS15, TMEM203, LY96, TSEN2, P2RX3, CTSC, ZNF804A, DRC5, ALPK1, UPP1, CAMK1, APLP1, WNT1, FCGBP, OTUD5, TMEM221, APOD, LOXL4, ARMCX1, ASIC5, RUNX1T1, RDH10, LSG1, RIT1, TEX44, KIF26A, NAV3, PLEKHH1, XKR4, DRD5, MOXD1, ZNF584, GRIK3, FLNB, GRIP2, PDK2, PTCHD4, SLC2A14, GPRASP1, TMEM45B, OCIAD2, C1QTNF3, ZNF485, SIX6, LRP2BP, ALG1L2, CACNA1G, NHSL2, TIMP3, ATP1A4, ACBD7, OR4K13, TOX, LEMD1, GINS1, CCDC191, ILK, GRIA1, C6orf136, SLC22A1, CCNJL, ANXA1, GNB4, DIRAS2, MT1E, TAS2R13, TMPRSS9, CYP4V2, ATP5MF-PTCD1, B3GAT2, MEGF9, TNNT1, IGF2BP3, EIPR1, IFT74, FAM221B, PRDM7, KLHL29, SLCO1A2, FLNA, ADAT1, HAPLN3, ZNF658, MAD2L1BP, ZNF511, UNC13A, PPFIA4, RRAGD, DAAM2, SPDYE17, CHCHD2, LRRC56, MARVELD3, NSUN7, SLC10A3, TTYH3, XXYLT1, GRIN2A, DENND5B, NPM2, CFAP410, EVC2, RHBDL1, ACTR5, CNTN4, HARBI1, PRPH, LRRN3, DCAF16, CDH12, GPHRA, KCNJ6, NEU3, NDST4, MZB1, CAMKK1, PTPRD, PHF11, ZNF77, SPOCK1, TMEM128, EFS, SYT1, TEKT1, DAPL1, CNGA3, PLCD4, DBF4B, WDR64, AKAP19, L3HYPDH, TMEM108, MTMR9, FAM237B, UBXN6, PTPRN, RBM44, VWA3A, TIPIN, TMX1, MOK, HCN2, C22orf15, VRK1, EMC4, PCDHGA9, NOD2, CD200, CA14, BEAN1, ALAD, HLA-C, EFHD2, DOCK1, OVGP1, ZNF783, SLC25A10, ETHE1, SPTY2D1, RGCC, ZNF525, NEUROD2, ITGB3BP, OCM, F3, FUT4, COL7A1, OR13J1, IL11RA, CDH4, SHISA2, NRG3, ORAI3, PER1, IL36G, ZNF575, PCDH8, MYH7, GUCY1A2, METTL8, FAM171B, XKR7, ZDHHC2, RCN1, APOL4, FAM117B, APBA3, EIF5AL1, BRF1, ATP7A, DAGLA, TPI1, ECRG4, DOLPP1, WDR91, RGS7, STRA6, CFD, NUP50, HDAC9, GRHL1, PACSIN1, C5, TAS2R19, UNC5A, RIPPLY2, MDFI, TTC5, STMN3, TMEM132C, IFITM3, STUM, TM6SF1, ALG1, KCNA1, ZNF662, PYY, RS1, LOXL2, MTHFSD, COL6A3, SLC24A2, KAT2B, PCYT1B, CALHM2, CRX, CD4, DUSP19, SLC7A7, ANKS4B, NEFH, LAMP5, TOMM40L, B3GNT5, GABRA4, UQCRFS1, EGFR, SRPK3, FBXL16, GPR153, DLX1, GHRL, LIMA1, SLITRK6, IAH1, RCC1, ZNF483, CDK11A, PRICKLE2, LRIG1, CHST14, DPEP2NB, CBX7, TRIP6, ZNF708, MGAT4C, JUN, SPDEF, C9orf43, PSPN, MAPK8IP2, PGBD2, TRIM74, PTGES, ASXL3, TSLIG2, RILP, ZNF583, LY9, HTR7, SLC9A5, HAPLN2, HFM1, RASSF4, GLIS3, RNF103-CHMP3, CXCL14, D2HGDH, RFT1, SLC51A, TMIGD2, CPEB2, SNCA, ASB13, USH1C, AMN, IGSF11, CD14, GGH, RLN1, LPIN3, ZDHHC21, ARL4C, SERPING1, PAXX, EPHB1, XRCC2, RPS6KA1, OGN, DCT, TMEM186, FAM228A, DRD2, ACTL6B, RPAIN, HACL2, EIF2S3, GOLGA6L10, CYP2C19, OR5M10, PSMA8, CEACAM19, BLACAT1, USP35, CA4, APOBR, RHOH, HEY2, ST18, RPS6KL1, LRCH2, TNNI1, ASAH2, PRSS23, ATRAID, SEMA5A, ZSWIM5, NFRKB, ARHGAP4, CNTN1, ZFP82, BDH1, RPGR, MB21D2, EGF, ASPSCR1, ZCWPW1, LCA5L, CTTNBP2, OTOF, SMOX, EPB41L1, PRR5L, EHD4, SEC14L6, TTLL7, PTPRZ1, KLRB1, AGPAT4, LDB2, FAM209A, ABR, DUSP6, PPP1R12B, CDO1, OCEL1, FLRT3, GALNT14, LVRN, APOE, VPS33A, NBPF19, BMP8A, TMEM38A, PINLYP, FAM107A, POLQ, ZNF100, ZNF697, SSTR2, GATB, TRIM7, MIOX, TRIM58, SHLD2, METAP1D, ZAR1L, TSGA10, SLC8A1, AIG1, AWAT2, ECHDC3, PIWIL1, KIF3B, CALN1, FUT8, PRAMEF33, IGSF21, EPHX2, XKRX, MRPL4, PTPRM, ENPP5, RGS9, PRKD1, FNDC4, SLC17A4, C16orf95, UTP14A, GPR63, USP11, CHRFAM7A, WSCD2, PDZD7, ARSH, ISOC1, THSD1, AQP10, HUS1, VIPAS39, DHRS3, HOOK1, KCNC1, PHF7, SMPD1, LRRC23, FAS, HLCS, SEMA3A, DIAPH2, KCNN4, C10orf143, AEN, NCOA1, LRRC3B, JAG1, PMM1, MRAS, WDR73, DNAJB2, CLVS1, LIN28A, MATN1, TCAF2, PTGES3L, F12, PFKL, MGRN1, COL22A1, PGAM1, ATP10B, FAM24B, ITM2C, SGCA, SLC1A6, FMNL1, TRIM9, EMG1, RUMY2, TLN2, SLC15A1, TNFRSF10D, EXTL1, GDI1, FOXRED2, PECR, TYSND1, ENTPD1, PRR4, PROX1, GLRB, HELZ2, RHBG, LRRN2, NRP2, TLCD2, LRRD1, NRXN1, BSN, ZNF626, LRRC7, ARSD, MSTN, STXBP6, CCNB1IP1, STX5, MOGS, PDPN, HEATR9, CHKB, SCART1, CFAP210, PASD1, DSEL, ZNF835, ZNF726, CORO1A, HACD4, NUTF2, SLC17A7, HRK, NPTX1, GNG8, GARIN5A, NOA1, MYOG, FKBP11, RTL8B, SEC22A, TNFRSF13C, FCRL5, SGMS1, SAMD15, GRM7, CHL1, HSF4, CCBE1, SEPTIN4, GDPD2, SLIT1, PINK1, ARL6IP6, ZNF235, COL5A2, SHOC1, ST8SIA1, STK33, CLCN5, OR10H5, PIEZO1, CLDND1, CCDC90B, VCPKMT, C15orf40, GGCT, ATP6V0B, TRH, GAS2, LRRC55, EXOSC8, STEAP4, LTO1, PAGE2B, AFMID, SLC18B1, TRANK1, CADM1, FAM184B, PPIL6, SLC2A8, ZCCHC18, VAV3, CDC42EP3, DNAH11, DNAJC15, HPS3, NOL3, UBE2N, FNDC5, VSNL1, RWDD3, TBCE, SFRP2, TSTD1, PPT1, HTR3D, PROM1, PDK3, ZNF417, NFE2L3, PDE6H, SURF6, EPS8L1, AGAP4, CPNE7, NT5M, PTCH2, ARHGEF4, DMRT2, IKZF3, MAN2C1, PRF1, PSCA, SMIM10, MAP7D3, STX1B, SVOP, PCDH17, ADAM33, TBX19, ATF5, CCDC152, CACNA1D, TAF1B, RIPK1, ZNF843, BIVM, KANK4, CXADR, ZNF317, CDKN2D, RASGEF1C, SERPINE1, GRWD1, NECAB1, CCDC137, ADAP1, CHRNB2, ERBIN, LIN7A, CUL4B, GABRB2, NOM1, ZNF257, NKPD1, ANKEF1, IL7, FBXW8, EDEM2, DMC1, CACNA1E, KIAA1958, SERTM2, HPS4, LRRC34, MNS1, PTPRN2, SPCS2, TNFAIP8, MINAR2, MTM1, MFSD1, ATRNL1, CYYR1, IL18BP, MSLN, AIM2, TMEM177, EGFL7, NEB, CAPG, HP1BP3, AKTIP, ARSB, CASZ1, DHX58, AK4, SIPA1, WDR77, MLH1, TIMM17B, C19orf67, HMGN2, ZNF454, PYROXD2, WASHC2C, RGPD3, SCG3, NGRN, IFI44L, MAS1, GNG2, NSUN5, ZBED8L, CSMD2, DHDH, LMO1, B3GAT1, CYP2E1, DR1, SARM1, CD24, LSMEM1, ROBO1, ANKRD29, ZWINT, CA8, PPM1N, GPM6A, PIAS2, TRIM6, GRM2, MMP8, NR4A3, CCS, TTC39B, KCNV2, KLHL14, ALDH1L1, PWP2, MATK, PRAMEF10, NFKB2, AKAP12, IQANK1, ELAVL3, RTN1, SRP68, NUP35, SLA, C11orf87, SLC16A6, CACNA1B, C2orf15, S1PR1, TICAM1, ZNF853, SNAP25, PDGFC, JDP2, ATP1A3, CAPN10, CELF4, CHCHD7, CLECL1, PLK2, SLC8A2, PRDM14, FREM2, NEGR1, ATP2B3, WNT7A, BOC, LRRC4C, KCNQ3, SELENOT, NPR3, GRIK2, MMP15, LDHC, SYTL1, GSTT4, CD55, SLC2A3, RAD51C, ATP9B, ADM5, WDSUB1, IFITM1, ANKS1B, PIGBOS1, PDE1A, PCOLCE, USP5, LYPD5, C11orf71, ENPP2, RLN2, HMG20A, SAT2, ABCB9, HEY1, CFAP96, DCDC1, LRTM3, LRRC3, WWC2, PBX2, CES5A, RPL39L, FBXO27, TTC39C, FAM216B, ADAP2, DNAH1, RPS6KA6, NMNAT1, FAM177B, SGCB, BICD1, CRYGS, UPF3A, RPIA, TUBA3D, DTX2, ZDHHC15, CPN2, TTC9C, ZNF273, TXNRD2, ARHGAP11B, AKAP8, SERINC1, ONECUT2, STK32A, AMY2A, TRMT61B, IFT56, PHACTR1
Column: 41467_2026_78474_MOESM4_ESM.xlsx-Suppl_Data_2a-Gene

Genes (881): PBLD, ZIC1, CCNI2, GPR153, TSEN2, SARNP, PDE6H, DACT1, SLC25A29, DEPP1, SLITRK6, DAAM2, DCTPP1, NOSTRIN, B3GNT2, DBI, SRP68, UCP2, LRRC23, C1QTNF3, ATP1A2, ADAT2, CHST11, IL11RA, GLRB, LHX2, FSTL5, SLC22A8, PTGES3L, DPY19L2, SHD, WIPF3, IGFBP5, CDKN1A, LAMA1, PHYHIPL, ZNF213, MYH14, ADAMTS3, CNGA3, CHL1, TMPRSS6, PPT1, FBXW4, PLPPR2, ZNF486, KAT2B, FTCD, IGSF21, PIGH, FBLN2, TMEM45B, BCL2L10, NPDC1, DOCK8, SOX15, PALD1, KANK4, ALG1L2, TINCR, PROX1, RPS6KA1, FGF12, BCAT1, NPR3, PTGDR2, DGCR6, OR5H1, PDE1C, HYAL2, ACTL6A, TMEM108, MRPL17, NDST4, RNF138, PIWIL2, PRDM7, CCNK, GPC6, GSDME, FLRT2, SH2B2, ZBED8L, MGAT4C, FABP3, ISLR, ZNF285, NPIPB3, RGPD3, FLRT3, CPA1, BTBD6, LRRC45, CCS, SYTL2, RCAN2, TTL, ABHD11, PPP1R1B, GRIA2, HEY1, ZNG1A, ARL6IP1, NUDT19, DRD1, C22orf15, ZCWPW1, TRPM4, APOE, RGPD4, ADAM10, TM2D3, BLACAT1, SLCO3A1, PASK, LCA5, PEAR1, PLPP2, PLXDC1, TUBB8, ADAT1, ROR1, C5orf15, CES5A, HS3ST1, TMEM168, ZNG1F, TMEM143, ATRNL1, GUCA1B, ARVCF, CSMD2, SELENOT, FAM149A, TLCD3B, RHBDL1, MADCAM1, CXADR, LRRC4, ADCY6, STK32A, SEC22B, DDIT3, BRF1, ARHGEF19, COLEC10, MRGPRD, KCNN4, SDCBP2, S1PR1, HSBP1L1, MTHFSD, ROR2, BCL11A, GAREM1, FAM228A, CHCHD7, PTCHD4, PTPRZ1, BPNT1, KRT12, POMZP3, ATP10B, SHTN1, RALYL, AKNA, SLC41A3, SNAP25, NHLH2, ZNF843, ECRG4, GRIK2, TBC1D2B, UPF3A, PCDHB11, AGER, CRH, TCP11L1, COL5A1, GCNT2, C1GALT1, TMEM39B, USP20, NRXN1, PECR, KRT39, TMEM186, GPR19, D2HGDH, TRIM5, ACVR2A, FOXO3B, MRM1, LXN, CAMK4, FOXRED2, PON2, ARL6IP6, SATB1, NUP50, GOLGA6L4, CCDC8, RAB11FIP1, NFIC, STXBP6, NDFIP1, MXRA8, CADM1, RNF217, PPARA, NFRKB, EI24, PYROXD2, ASAH2, PLEKHH1, CHRNA3, CLDND1, GABRB2, LRRC34, STEAP4, TBX19, SLC8A1, NAT9, JDP2, SGCA, ENC1, UNC5A, RASD2, MEGF9, WFIKKN2, TMEM120B, XRCC3, AMBP, ASPSCR1, MLST8, KLHL29, DUS3L, DUSP19, HAS3, CSTF1, NWD1, ABCG1, DBF4B, ZNF662, PALMD, APLP1, MYH7, GTF2E2, SPDYE17, GDAP1, ZNF410, RNF103-CHMP3, EEF1AKMT4, PRR13, SEMA3A, DCDC2B, UQCRFS1, ZNF804A, TM2D2, CFAP96, GARIN5A, ZNF835, DSP, SMO, IL10RB, RGS7BP, SLC44A1, PSCA, IFT80, RGS20, TAS2R14, ARL4D, KCNJ6, ZNF783, COL6A3, CLDN3, ZNF286A, GAS2L2, RHD, OR6C6, LYPD5, PHACTR1, CCDC82, NFKB2, MMP24OS, UNC13A, FAM184B, IFNAR1, ARMC7, NHERF4, SLC15A1, RAB39A, ZNF551, GET3, BORA, ZNF841, BAX, NRSN1, CRB2, CFAP300, ZNF440, VRK1, POPDC2, NPTN, COX15, DNAJB2, ZC3HAV1, ARSB, OLFM3, SAC3D1, DUSP6, UBE2N, RBP3, SPON1, NCKAP5, APOLD1, FCGBP, PRX, CHRFAM7A, SPMIP4, ZNF446, ALAD, ZNF229, TRIM7, PMEL, KIRREL2, HRK, IMMP2L, TFB1M, MSLN, GRM7, CPE, DLG2, STRA6, NTS, RIPOR2, SPTY2D1, DRG2, TAGLN, SULT1C4, PDPN, FAM117B, STX5, SIAH3, NDRG1, IFITM2, DDX25, INSM1, CSGALNACT1, ADAP2, IFT74, ZNF611, PCDHA5, DHRS3, HS3ST4, CBFA2T2, ZBTB9, MYO5B, FIBIN, NELL2, PLD6, ASS1, RGS9, FRZB, VIPAS39, ZNF417, PAWR, NBPF10, ADAMTS1, ATP1A3, BDH1, ZSWIM5, BAIAP2L1, NIN, PNLDC1, GTF2H2C, HCN2, TAS2R4, PLPPR4, TLCD2, CBR1, C5, VWA3B, ITM2C, ZNF853, PDE1A, GNB4, CELF4, ALDH1L1, HELZ2, BHLHE22, RTN3, TEKT3, MRPS26, RIC3, SGCB, EFHD2, RAPGEF3, WIPI1, ZNF334, TUBA3E, LCN15, EPHX2, TPI1, PIRT, CASP6, NRCAM, STK10, C1orf35, ACP6, CLCN1, LILRA6, FUT2, SIRT3, PLEKHH2, EBPL, AK4, GSKIP, SAMD14, EPM2A, REM2, DCAF16, CACNA1G, SCG3, KIF14, FBN2, SLAMF6, PROCA1, ERICH5, SSTR2, EHD4, LMO7, PPFIA4, SLC2A3, NECAB1, HAPLN3, ZNF77, RWDD3, AIG1, C4A, PRKCE, AFMID, SULT1C2, ALKBH2, CRYGS, HACD2, USF1, TIMM10, C6orf89, PGBD2, MGAT4B, PRF1, NMNAT1, ITGAE, HARBI1, CKM, DNAI1, PFKL, SDR42E2, GALNTL6, PLPPR1, RGS7, EGF, AKR1C1, DTX2, CHST9, PYY, PWWP2B, BEAN1, ACOD1, SLC15A5, NFYA, CYYR1, DDX39B, RBM48, PPP1R27, GREB1, ENTPD1, POLQ, TOX, CASQ1, HMGN2, PHRF1, LYRM9, TIGD5, CACNG5, APEX1, DCDC1, AGPAT4, BIVM, GYPB, TIMM22, OLFM1, CFAP418, GPR88, NOTCH4, EPHA5, TRIM67, IAH1, RUMY2, C2orf66, RCC1, LEMD1, LIN7A, CHST14, EXTL1, PER3, LCNL1, DMGDH, MGLL, GABRB3, SMAD3, SLC35B2, GRIK3, LCA5L, TMEM220, SYN3, PCSK1, NSUN7, PKNOX1, CFAP410, PLA2G4B, ZNF296, NUTF2, CD55, SUSD5, TMEM242, IGSF8, ATP2B1, NGRN, TBR1, TRIM71, THOC3, CYBA, SFMBT2, GABPB2, NEK5, CFAP221, CCN3, IMPG1, HSPA1A, KLLN, OTOP3, GGH, ETHE1, ZNF224, ZNF497, GGPS1, CCDC90B, PAX3, SIK1, LAG3, TMEM128, IL36G, SELENBP1, MICA, ZNF407, WSCD2, TMEM250, PCSK7, PLEKHA2, HP, NELFA, SLC9A2, ARC, ZDHHC2, PLEKHF2, SIPA1L2, NRG3, LMNB1, DOK6, ADAM8, SPRED3, CEACAM19, FHL2, SYT17, MED31, ZNF491, OR52B6, CDO1, CNDP2, SLC4A10, EVC2, SMIM17, LRRC4C, ZDHHC21, EGFL7, GPR27, TMEM221, KPNA2, ZNF26, FAABTP, ZDHHC4, TRPV2, KLF15, OCEL1, CCDC137, CCDC134, GAS2, IDUA, CEP72, TMEM266, ZNF474, MOK, ZNG1B, TFEB, DIRAS1, ZWINT, DR1, EYA4, FAM135B, XRCC2, POTEI, SPTBN1, ENPP5, CNTN1, NUS1, B3GAT1, RTN4IP1, DUSP2, LRRC3B, ZBTB37, CHGA, PGAM1, RFLNB, ZNF79, GALNT14, COL7A1, AEN, FUT4, ZSCAN18, PMM2, PIAS2, TAFA2, CENPC, PBX2, MZB1, WHAMM, INPP5D, STK33, RHBG, LRRCC1, FRRS1L, CNNM3, MYOM1, CREB3L3, CD24, CXCL8, METTL27, HP1BP3, DNAH11, TRAPPC6A, GPM6A, EXOSC8, IFITM3, TRIP6, PTPRM, LRRN3, PPP1R3C, RCAN1, CXCL14, FAM171B, SYT14, ZNF524, MICAL2, TNFRSF13C, EVI5, ELOVL3, ZNF850, NPTX2, ZMAT3, ATP1A4, DMC1, GINS1, PENK, EGFR, S100A10, TTC5, TIRAP, GPR75, HCN1, ELOVL2, PLK2, LRRC7, TTLL7, ELAVL3, ECHDC3, ACRBP, GATD3, ASXL3, TSHZ2, ARRDC4, RTN1, INSYN2A, NMRK2, XAB2, SLC25A10, EIF2AK4, NOA1, C1S, P2RX3, PYCR1, FUT8, SNRNP48, KCTD18, ACAD8, RNF135, EMC4, ZBTB8B, MTMR9, TAS2R30, C11orf87, DUSP1, BAIAP2, LRRC37A, CLVS2, PROM1, IFI44L, NTN1, CCDC154, RHBDL3, RSPH10B, CORT, ANGPTL7, COL22A1, FGF11, TMEM38A, ATP6V0B, RNF215, DRC7, PHF11, DHX58, PMM1, TGM1, SMOX, ANKRD29, TIMP3, SNX7, HSPA1B, RASSF4, SLC6A15, NUDT17, TWF1, CFAP69, RBFOX1, BMP8A, SNRPN, HKDC1, GSTM3, AKR7L, BCL11B, LRRC74B, UBOX5, DMRTA1, ZNF600, B3GAT2, CCDC9B, PRDM8, METAP1D, CYP8B1, SNX21, FBXW8, LDB2, RGS16, JOSD2, VWA5B2, C2orf92, ELAC2, APOH, CCL5, RSAD2, ETFRF1, ZSCAN9, BPIFC, P2RY12, CRIP2, SEMA5A, FAM209B, B3GNT4, TICAM1, HAMP, KCNH6, SULF1, MMP15, LYG2, HIGD1A, AGT, RNF5, EIF5AL1, SLC24A4, RASGEF1B, GRIN2A, PROM2, KCNK6, SLC31A1, TTYH3, ZNF385D, NPC1, BOC, GRTP1, SOX7, CNTN4, ATF5, AIM2, FAM241A, NCAPD2, CCZ1, CPT1A, PACS2, MYBPC3, CDH4, CPNE8, PCYT2, UHMK1, ZP1, OCIAD2, TSGA10, SFT2D2, PLOD1, NOM1, HDAC9, MESP1, C10orf143, STX1B, RASGRP3, DGKH, SEZ6L2, GCNT7, IFI30, HLA-DRB1, FAM107A, METTL1, ETFA, HMGCL, CDC50A, PDK2, RHOH, TMC2, FAM3C, SPSB2, SPOCK1, VDAC2, DHX16, C3orf18, FAM174A, TOR1A, CDH7, FAM24B, EPB41L3, ARHGAP11B, SLC35F2, DCT, CADM2, IFNLR1, TMEM196, NDST1, NAGPA, BLID, DLX4, NEGR1, LINS1, CAPG, PDGFC, ITPRIPL2, THNSL2, TP53AIP1, ADAMTS7, SOX13, DRC4, VAV3, TMEM50A, SCD5, LMF2, CEACAM1, SLC6A12, DDX43, DENND2C, RGS2, SLC6A20, TMEM177, SLC2A14
Column: 41467_2026_78474_MOESM4_ESM.xlsx-Suppl_Data_2b-Gene

Genes (994): HDAC9, CEP126, GABRD, NPY1R, METTL1, LYRM9, BIN3, C6orf118, PLCG1, PLBD2, NDUFAF1, GDI1, TRPC6, SLC10A3, ZNF432, UBQLN2, PTPRU, TMEM220, GNB3, TMEFF2, ZNF417, GABPB2, SPRY4, EXOC1, SEC61G, SLC25A14, STMN2, RRP7A, PSMD10, ITPR1, TSPO, GRM2, DUSP9, SPNS2, ZNF77, C1QTNF3, SLC24A1, ASS1, C2orf92, MYO1B, GSE1, GABRA2, RNF157, CEP83, RPIA, HRH3, RGL1, EIF1B, APOLD1, NOTCH3, METAP1D, ADCYAP1R1, CHRNE, TP53I13, PLD2, PCDHB11, SEMA4A, EGFL8, ULBP3, KIAA1755, HAGHL, MZF1, PEAK3, RPS23, CPEB2, HELZ2, C11orf87, TPBG, ATG4A, FBXL14, AKR1C1, KMT2D, CCDC34, HTR7, MEIS3, ZNF165, ATAD3B, ANKDD1A, TSPAN11, ETHE1, NLRC4, C2orf66, SERINC3, LINS1, USP11, IFT56, ZHX2, PER3, PHF19, KLHDC8B, ESPL1, LSM10, ZWINT, NTSR1, AGAP4, TMEM14A, COL8A1, PCP4, FUCA1, PPP6R1, TSGA10, FANCD2, FAT4, MMP17, ZNF521, GUCY1B1, PLCB1, MOB3A, THTPA, ACSL6, EME2, PIGV, PDLIM3, PLXDC1, CBS, FAM149A, ZNF784, PCDHGB6, GHRL, PSD, CACNB1, RAB40C, RRAGD, CADM1, CERS5, PHACTR3, SLC9A7, GPR171, TLCD3B, ERI2, DCX, UBA1, ZNF239, FNDC8, CAMK1G, BEX3, C15orf40, SGK2, VPS13B, PTGR1, FOS, HOOK1, YEATS4, GABRA3, METTL4, PRXL2A, KLHL21, CDCA3, ZCCHC12, COL4A6, HACD4, GOLGA8H, GOLGA6L2, PCDH19, BTBD6, DLC1, ZNF467, RPL35, CEBPD, HAS2, BAIAP2, ITPKB, GSPT2, HBEGF, NTNG1, ARF4, GTPBP3, CRB2, S100G, DHFR2, PDZD7, IFT52, PLOD1, IQSEC3, CAMLG, LCA5, FBXO17, ISG15, ADGRV1, TIMP1, GSTK1, DNAJC3, RBFA, CDK11A, IGF2BP3, DAGLA, CHIC2, TUSC2, METTL2B, TTC38, NSUN7, GNB4, DNAJC30, PEA15, TRABD, SLC6A17, XRCC3, CTSL, CFAP210, CERS4, SNAP47, ZBTB39, SULF1, SOX21, REELD1, C9orf72, MZB1, TRAM2, USP5, ALKBH2, DSEL, NR6A1, SMARCD3, TRMT11, MRC2, CDK10, GPKOW, STRADB, IL11RA, PRMT9, ATP1A2, CEP19, LRCH2, PDE1C, MTM1, RTKN, TRMT1, CLN6, SLAMF7, LDLRAP1, CDH23, SERTAD1, FGFBP3, SLC12A8, HEMK2, SLC25A26, EEF1D, SRPX, RPS16, RTL5, SLC18B1, PDXK, SLC16A9, IL10RB, MRPL17, RPL32, PPP1R14B, DDX55, XKR4, SPG7, SLFN13, ANKRD29, PAGR1, KIRREL1, CRYBG3, IK, GPN3, DGCR6, FCRL3, SMPDL3A, PJA1, DACH2, CYB5R3, DPY19L1, TCEAL4, SRL, MTPN, CFAP68, ATPAF1, OSER1, EMD, STUM, PPP1CB, ENPP5, SMS, NFKBIE, CYB5R5, ZDHHC4, NPC1, SFI1, NKRF, LARP6, MTERF2, CHCHD7, SLC19A1, METTL15, C14orf93, DUSP19, DRC9, POMZP3, PLAUR, NFE2L3, CSNK1A1, C9orf153, CHST12, PCDHA4, DOP1B, SMARCA1, SALL3, PJVK, BMP4, SLC31A1, CD44, SEC14L2, TYW5, TMEM54, EFNB1, NKD1, RPL38, DENND6B, FNDC10, MIOS, ZFP36L1, DGKH, ARRB1, EPB41L1, GABARAPL1, PINLYP, LBH, KCNK6, RNF149, UNC13B, HINT1, CCNB1IP1, THUMPD2, FAXDC2, TMEM229B, UBA52, CAB39L, THUMPD3, HRH2, CFAP418, CDKL5, ADCY2, LAMTOR5, CAMK2N1, KIF26A, VPS13A, GOLGA6L4, IFI44L, SH3GL3, SDK1, SLC6A15, CACNG5, POLE4, KLF1, ELAC2, ZNF491, PNMA8A, WASF2, ADGRA3, SNCB, PXDN, CRPPA, ZIC1, MAP7D3, TPP1, ZNF410, CNDP1, AGPAT4, CDH4, FOXO3B, ADAT1, CCDC134, RAPGEF1, ECEL1, SYMPK, TAS2R20, CRB1, ZMYND19, RFC3, PPFIA4, SYBU, CDHR3, NSUN6, TSHR, CCND3, LYAR, RPL7, GPC3, PRUNE2, RPL28, KCNJ11, EBPL, TTR, SLC25A30, DNAJC15, TCEAL7, ENGASE, IQSEC2, CA10, PLS3, EARS2, COX6C, KRT10, TMOD2, ITPK1, LDB2, ARMCX1, TLE6, ATG10, UBB, RPS6KA6, AKT1, DTNA, FREM1, CRIM1, RPS27, METTL17, SCML1, VPS26A, COX17, PPM1H, PCDHB14, TM4SF18, C1orf35, TMIGD2, OR52B6, EFNA4, CHRFAM7A, CD34, SMYD4, ACAD8, CLGN, MCF2, OVGP1, EXOG, DIRAS3, AP1S3, RIOX1, AMOT, CATSPER1, STAG2, TMEM158, GRPEL2, SOX9, GTF3C5, DHX32, BRICD5, ATP8B1, TMEM120B, PNMA8C, SLC7A3, CHGA, PLPP3, STAT2, CBLN2, YJEFN3, GDF11, CCDC92, ZNF783, CHRNA10, ROMO1, SEPTIN4, IGFL4, SELENBP1, ATP5F1D, DHRS4L2, MADCAM1, SPSB2, CROT, JPH3, ZNF765, EEPD1, LHFPL3, SLC35D4, OSMR, FBXO34, ST7L, PRKAG1, PDP2, TELO2, ZFAND2B, INVS, VIM, KIF19, PUS1, PGBD2, RGMB, HPCAL4, SEM1, GALK1, INPP5E, ACOD1, RPS8, PGAM1, EMC6, CALB2, OCRL, AACS, PGAP2, TRADD, CRADD, SPMIP11, FAM227A, SPTY2D1, NPL, TSPAN4, FSCN2, PABPC1L, PLPPR1, MUC4, UBTD2, SOX3, NBPF20, IZUMO1, TSPAN6, MTG1, HSF2BP, SULT1C4, TWNK, ZGRF1, SH2B2, MMP15, RUMY2, DDN, THNSL1, PFAS, SYCP2, ZNF695, PARP2, OR4N2, ZDHHC11, CIAO2B, RPAIN, STK33, ACAT2, RAB11FIP4, PTPN20, KRT39, TSHZ2, TCEAL9, MAP3K8, ASPRV1, TROAP, WIPF3, COL4A2, SVBP, VGF, LYPD1, FLT4, TAF1C, ZFP36, ZNF662, ISYNA1, GTF3C4, RASGRP1, SLC4A11, WDR13, SFXN3, RGS9, JAG1, GRWD1, IL1B, RABEP2, PUDP, MXRA8, FAM78B, MSS51, PDE1B, SPON2, SLC8A3, TEKT3, ZNF512, DNAH11, PITPNM3, SLCO5A1, MLF1, KLHL20, FAM199X, CSRNP3, CBFA2T2, NEURL1B, GALNT14, PRKCA, NCLN, TIGD2, CHRNA3, NPDC1, ASPSCR1, ACAA2, ELF4, UPP1, MRPL41, NEFM, FAM110D, GGPS1, ZNF611, ADRA2A, BEST1, COL4A1, ZNF213, LYG2, PRXL2C, SDC1, FAM184B, TSNARE1, MCU, RRP12, PCDH10, ELOVL2, VPS33A, S100A6, KAT2B, ATP9B, RPS12, FBXO30, BATF3, PRSS8, PHRF1, KLF15, FOCAD, SMIM10L2B, ANAPC1, APEX1, UCP2, FANCM, PIM2, ADCYAP1, TMEM160, CAPG, FNDC11, ID4, SYNM, HS3ST1, TNNT1, ZSCAN9, OLFM1, ALYREF, KCNN1, NT5M, NBPF10, AP1S2, RGS16, RTN4R, POU5F1, ZNF69, GPRC5B, RHOC, TNIK, PPP1R1B, LSG1, ZNF483, GRK5, AHCY, CRTAP, ZNF555, LTB4R, TYMS, BEND4, C2CD2, ATP6V1E2, CYP27C1, CACNG2, ZNF440, ELAC1, MLH1, HCN4, SHD, CLVS2, BEND5, OS9, SDR39U1, ADCY6, ZBTB8B, MFSD12, ZNF730, PDGFRB, TIMM17B, RPS3A, CILP2, ZNF3, TCEANC2, TMEM168, RPS7, TMEM150A, MGST2, EPS8, FANCG, ZNF296, ALDH9A1, C3orf70, LEMD1, VWA3A, PBLD, SETD1B, TMA7, ERBIN, SPDYE5, NQO2, FNDC5, IZUMO4, TMEM266, MRAS, TMEM130, ARHGAP4, GOLGA6L10, METTL6, SH2D6, GPC4, EPHB6, PLA2G4B, SEL1L3, XAB2, TENM3, CHST6, PCSK7, CBFA2T3, CNGA3, PAWR, TVP23C, SLC6A5, TUBA3E, BCL11A, NSG1, PTPRM, TTLL7, IFRD2, KHDRBS3, STK17B, FAM131C, ITGB3, GREM2, ZNF273, NPC2, KANK4, M6PR, ZNF853, RGPD1, RASGEF1C, LIG4, ACRBP, SGCB, IQCC, ZNF230, RBBP8, PKIA, SGMS1, DISP3, ITPRIPL2, DGCR8, INTS3, RAB33A, GSTT4, BAG4, LMF1, STX17, LAG3, PBX4, BPIFC, EFEMP2, EPO, TAF9, KIRREL2, CLU, ATP5MG, TMT1A, BCAT2, TSTD1, TTC39B, PRKG1, SH2D4B, RAB3B, PRX, UQCC2, NOL3, THNSL2, ITSN2, VPS37D, SLIT1, OSBPL6, ARHGEF17, BBS12, PIGQ, ZNF558, MSTN, PAXX, CCDC88B, ZNF880, APOL4, SIRAL2, ATP11C, FAM110A, MN1, RPL21, HSBP1L1, VDR, ZNF587, ASPDH, PCOLCE, SNX12, RGS14, DGKB, WFS1, SALL1, ZNF665, SLC25A29, TNFRSF19, ABCG1, LCA5L, ARHGEF10, SEMA5B, TOX3, NPTX2, FTSJ1, ZNF503, SYT17, FEZF1, ZDHHC5, PRKN, SNRPA, GTF2H2, IFITM3, KIF17, ZC3H7B, NFKB1, PROSER3, TRAF5, ADM5, HSD17B12, CBX1, MT1E, SPON1, NSUN5, ECRG4, HLA-DMA, SNRPN, NAPRT, APCDD1L, PRR4, ANOS1, CHST7, STAG3, UNC80, THBS3, NADK2, S100A4, PNMA3, VMO1, SLC7A2, HUS1, RNF166, FGFRL1, GBE1, PRKRIP1, CETN2, EPB41L4A, MOSPD1, BTN2A1, SELENOM, PLPP2, MGAT4B, KCNJ3, WNT3, GRIA4, ELMO3, PKNOX1, ESRP2, ANAPC4, HLA-C, STXBP6, RNF135, PLP2, DNPH1, PXMP4, ZNF527, XYLT1, PRELID3A, ARSA, PAQR8, TXNL4B, ABHD11, COQ6, ZNF468, GAS2, ATP2B3, CLEC11A, TRAPPC5, MICAL1, EXOC3L2, RUNDC3B, HSPA1A, DNAJC17, DCT, CRIP2, NOTCH4, WDR27, CHODL, IMMP2L, ABHD6, ISLR, SARM1, PCSK1N, FOSL2, MYO18B, CACHD1, SHOC1, DUSP26, UVSSA, COX5A, ABCA1, CLN8, ZNF136, CDH20, GDF9, HTRA1, P2RX3, SEPHS2, FUOM, GET1, TATDN2, THBS4, TTC9C, C20orf96, ERCC8, PIWIL2, AKAP19, MRPL4, RHOT2, MAN2C1, PCDH9, ZNF615, SCN3B, CHKB, MMD, RAB11FIP2, MRM1, RBFOX1, RAD52, PPCDC, TMEM209, POFUT3, SPATA45, CCDC167, CFAP96, HNRNPA1L3, PAOX, BMP8A, SMKR1, PLA2G4C, DSCAM, SLC17A6, PSMG4, IFI27, LAMTOR3, CUL4B, TRMT61A, ZNF155, KCNAB1, TMEM150C, RIPK1, ADAM8, FAU, ZNF551, C1QTNF6, HIF3A, ZNF224, CPEB1, ERICH1, TMEM203, USP4, ZNF473, U2AF1L4, EPB41L2, DUSP8, ACSF2, DNAAF5, MIMS2, SCPEP1, GSTM4, GRIA1, VSTM2B, EZH2, TEDC1, CLEC2D, ABR, SHLD2, HSD17B2, KLHL41, CNDP2, CCDC117, LPIN3, FBXL22, RASSF1, C10orf143, FTCD, ITGA7, COL27A1, CD9, TMEM138, GLT8D2, PHF5A, EMILIN3, TRMT10C
Column: 41467_2026_78474_MOESM4_ESM.xlsx-Suppl_Data_2c-Gene

Paper: PMC13652802 (part 1 of 2)
